Gene lists read by software from the paper's tables and supplementary files (Rummagene). Names were converted to human gene symbols, whatever the organism studied; row order is not kept.

Genes (57): TP53, ASCC3, CEP350, CHD4, MAP3K1, ARID1A, FOXA1, ATR, LRP2, CHD7, MUC17, AKAP9, PTEN, CMYA5, TRRAP, VPS13D, COL7A1, RBBP6, SPOP, KMT2D, ANK3, SRCAP, DNAH11, C10orf71, ERBB2, CDK12, PCLO, PIK3CA, DNAH1, TBX3, USH2A, MUC16, SYNE1, NEB, FREM3, HERC1, HUWE1, NRK, HMCN1, KMT2C, LRP1B, RYR2, PKD1, HIVEP1, MAP2K4, BLTP1, DST, PKHD1L1, OBSCN, FSIP2, CBFB, PIK3R1, LAMA2, CDH1, PTPRZ1, GATA3, KIF26B
Column: media-3.xlsx-Sheet1-Gene

Paper: PMC10802642
